Source: Rummagene, which extracts columns of genes from supplementary tables. Genes are given as human symbols even where the study used another organism, and not in the table's order.

Genes (310): NAPRT GBP2 TMEM229B CCDC74A AKR1B10 ZNF442 ARID3B EIF4A1 AP1G2 KRT34 ACE ZNF653 NFATC2 FRMPD4 FAM13C ZCWPW2 NEB HSD17B7 CCDC89 SLC7A5 ACY1 HMCN1 KCNK15 SLITRK1 FNDC11 MPP2 CNNM1 LBH AOC2 NRXN2 ZFP69B ARHGEF39 ZNF628 NEDD9 SLC10A5 GRIN2A AGT ANKS1B OCA2 OAS3 EML6 KRTAP4-9 TMEM178B ELOVL3 CHMP4C GNG4 HDAC9 DBP RAB20 KRTAP1-5 MN1 TNNT1 ZNF860 EPPK1 NOX4 FRMD3 TMEM200C C15orf62 SAMD9 CLDN7 ID2 TCF7 TMC6 ARAP2 CCDC77 ADAMTS6 RAB3A SNORC TMEM125 ADM2 KCNE3 ADPRHL1 SHISAL1 SKIL ICAM1 IRX1 GTF2IRD2 XRCC3 KIAA2012 PALM2AKAP2 LURAP1 DNM3 ATF6B GAS1 SLC20A2 TFCP2L1 GABRG3 ENTREP1 P2RY11 C2CD4C PGM2L1 PAQR4 ADAM10 CDK18 RRAD P2RY1 HIVEP1 PLXDC2 SAMD11 RORB CHAC1 CHTF18 ABCG2 FAM20A GREM2 CCN1 HBEGF CDS1 SCN1A TLR2 LASP1NB C1orf198 RASSF9 SERPINE1 SHMT1 FBXO32 TONSL AQP5 ZNF429 CD83 BTC ESM1 KCNG1 LFNG TPK1 FAM89A TEX9 LRG1 ABCA6 GUCY1A2 HSPB3 FMO2 PLA2G6 EFHB SYNPO2L SLC41A2 TCF15 RELB LMO2 ERCC6L GPR19 LCA5 ZSCAN12 LGALSL SPRY3 SLC16A10 RNF152 DENND2C PTCH1 PITPNM3 TSPAN12 GARIN5A CFAP70 LUZP2 LRATD1 ANXA9 VCAM1 LAMC2 SLITRK2 CLDN15 THBS1 SDR16C5 SOX21 WNT5B GATA6 RHOJ ATP23 BTN3A1 SLC11A1 SCML2 GPR20 EFHD1 TTLL11 KLF2 ESRRG FSTL3 PADI2 HSF4 AMIGO2 VAV3 ADRA1D SYT12 KCNK2 ACKR3 INKA1 IRF6 GLYCTK KCNMB3 EML5 ANKRD34A CAVIN2 BST2 LGR6 HIF3A SPHK1 L1CAM ZNF536 MTSS1 WNT10B GRM5 PWWP3B HSPB7 MMRN2 GPR68 FMNL3 SACK1H B3GALT1 WHR1 DHRS13 GJA3 QRICH2 AGAP9 VGLL3 DBF4B HES2 COCH ZNF704 GPR176 MEDAG PARP16 RIPOR3 DRC3 FBLL1 PPIL6 PITX1 IGSF9B RHOU TFEC ADPRH APOBEC3F DHRS2 PCSK1N METTL27 CTC1 PARP12 BIRC3 ADAM19 SLC1A3 CXCL8 RADX RASSF2 NFE2 GPR137C HLF NFATC1 RASGEF1A GBP1 PRDM6 CGN KRT7 PADI1 ARL17B H1-4 ADAMTS9 TRPC4 FBXO24 DIO2 ITPRIPL1 KLHL30 PILRA EMCN STRADA ST6GAL2 PTGS2 FCER1G H2BC12 H4C9 KCNB1 BMF SYNPO2 C5orf63 SLC44A5 LYLDT1 C3orf52 KRT75 ANKRD1 NRG1 CNTRL EDN1 NIM1K SETBP1 SLC9A9 NFASC CCL20 PAK3 ATOH8 APCDD1L RIMKLA CDC42BPG ZNF467 AGBL2 MICAL2 EGLN3 ZNF114 GPR63 ELFN1 LNP1 ZNF385B LRRC3 MYOZ3 KRTAP2-3 IL12A INHBA MLXIPL TACSTD2 ERV3-1 HPDL ZNF469 KCNQ5 GPR162
Column: 41598_2025_20851_MOESM2_ESM.xlsx-Dataset_2-Unnamed_5

Genes (141): EFHD1 ANKRD1 ZFP69B CHAC1 DIO2 CHMP4C LCA5 GBP1 ACE PGM2L1 KCNQ5 CCL20 CCDC89 EFHB FAM89A TLR2 ZNF442 C3orf52 GPR68 TMC6 GABRG3 GNG4 CGN MYOZ3 HMCN1 GPR176 VGLL3 RNF227 BTC PARP12 WNT5B HBEGF C2CD4C GATA6 TRPC4 TMEM125 ADRA1D KIAA2012 SLITRK1 LRRC3 NFASC RASSF9 LURAP1 DENND2C ZNF628 SLC11A1 BIRC3 SLC20A2 B3GALT1 RASGEF1A IRF6 ADAMTS6 TSPAN12 SETBP1 APOBEC3F INHBA KRT7 KRTAP2-3 GREM2 ESM1 ZNF429 ZNF653 EDN1 ADAM19 NFATC2 PWWP3B LGR6 COCH AMIGO2 GBP2 HSPB7 RNF152 RELB SERPINE1 OCA2 FRMD3 HIVEP1 ID2 RASSF2 MICAL2 LBH FNDC11 NRG1 ST6GAL2 SLC41A2 ZNF469 GUCY1A2 PTGS2 KRTAP1-5 ADPRH LAMC2 PADI1 CCN1 GARIN5A WNT10B ARAP2 IRX1 INKA1 NEDD9 ICAM1 SAMD9 ZNF860 KRT75 MTSS1 GRM5 ADPRHL1 SLC7A5 C1orf198 HSPB3 KCNG1 THBS1 EPPK1 SPHK1 KLF2 ACKR3 LFNG GRIN2A GPR63 CNTRL SKIL KRTAP4-9 KRT34 CXCL8 KCNK2 MEDAG PADI2 BST2 MN1 SYNPO2L ZNF704 ENTREP1 GJA3 HDAC9 FMNL3 KLHL30 HPDL VCAM1 FSTL3 RADX SHISAL1 HES2
Column: 41598_2025_20851_MOESM2_ESM.xlsx-Dataset_3-Up_and_down_regulated_genes_in_each_intection

Genes (89): FBXO32 LRATD1 SLC9A9 WHR1 TONSL SOX21 PLA2G6 ARL17B ABCG2 STRADA ZNF385B RHOU FAM20A EGLN3 ZNF114 EML6 H4C9 GPR19 ABCA6 TFEC RAB20 CDC42BPG CLDN7 TMEM178B FCER1G RIPOR3 AOC2 CFAP70 DHRS13 PCSK1N NFE2 NRXN2 KCNB1 SLITRK2 ESRRG HSD17B7 AQP5 SLC1A3 C15orf62 NEB DHRS2 GPR162 SLC44A5 ITPRIPL1 FMO2 TNNT1 AKR1B10 VAV3 P2RY1 SPMIP1 ZSCAN12 AGBL2 ZCWPW2 LRG1 EIF4A1 LASP1NB H2BC12 HIF3A ERV3-1 RIMKLA GPR20 SDR16C5 TMEM229B SLC10A5 FAM13C MLXIPL LMO2 SNORC LUZP2 CCDC77 GAS1 ZNF467 QRICH2 MPP2 ACY1 ELOVL3 CNNM1 CLDN15 ERCC6L NIM1K DNM3 ADAM10 ADAMTS9 PILRA H2BC8 ATF6B HLF KCNE3 RORB
Column: 41598_2025_20851_MOESM2_ESM.xlsx-Dataset_3-Unnamed_2

Genes (149): NAPRT TTLL11 RASSF9 ZNF429 NFASC BMF ID2 PITX1 CHMP4C ADPRH ARID3B EPPK1 CD83 HPDL BST2 CHAC1 MTSS1 TCF15 KLHL30 CHTF18 COCH PADI1 ZNF469 NOX4 LFNG PLXDC2 EFHD1 GJA3 SETBP1 RELB ANKRD1 GATA6 ACE EDN1 SPHK1 GREM2 OCA2 RADX ST6GAL2 PADI2 APCDD1L ELFN1 ARAP2 MEDAG GRIN2A GNG4 L1CAM LURAP1 PAQR4 FMNL3 CCL20 RASSF2 TRPC4 CXCL8 ADAM19 ADRA1D IRF6 IFT70B GPR68 CTC1 BIRC3 KCNMB3 SLC11A1 SACK1H KCNG1 KCNK15 NFATC2 GPR137C KCNK2 INKA1 LGR6 LAMC2 HSPB7 OAS3 GBP2 HIVEP1 CDK18 H1-4 GABRG3 METTL27 AGAP9 SKIL MYOZ3 ACKR3 KIAA2012 RRAD WNT5B HDAC9 RASGEF1A SLC41A2 B3GALT1 TCF7 KLF2 ATOH8 INHBA GRM5 CCDC89 ENTREP1 FAM89A FSTL3 HES2 NFATC1 ZNF653 KCNQ5 IL12A PITPNM3 ESM1 KRT75 DIO2 ICAM1 TFCP2L1 FBXO24 XRCC3 GPR63 APOBEC3F SHISAL1 C2CD4C ZFP69B ZNF536 AMIGO2 AP1G2 LBH SAMD11 ADM2 SYT12 WNT10B KRT34 C1orf198 ADAMTS6 VCAM1 RNF152 TPK1 GBP1 TMC6 HSPB3 ZNF704 FNDC11 GLYCTK FRMD3 C5orf63 IRX1 PTGS2 FBLL1 KRTAP1-5 PWWP3B ADPRHL1 ZNF860 CDS1 TACSTD2
Column: 41598_2025_20851_MOESM2_ESM.xlsx-Dataset_3-Unnamed_3

Genes (79): ADAMTS9 LUZP2 WHR1 DHRS13 HSF4 LGALSL PILRA ANXA9 CCDC74A ARHGEF39 LMO2 CAVIN2 PTCH1 SCML2 GTF2IRD2 SCN1A SPMIP1 FCER1G AGT H4C9 RIMKLA EMCN SLC9A9 FRMPD4 EML5 NEB NFE2 AOC2 FMO2 GPR19 PAK3 DRC3 ERV3-1 P2RY1 TNNT1 SLC16A10 EGLN3 PPIL6 ELOVL3 LRATD1 CNNM1 QRICH2 DHRS2 ATP23 TMEM178B ZNF467 PARP16 BTN3A1 SOX21 LNP1 LYLDT1 P2RY11 MMRN2 TONSL TMEM200C AGBL2 PRDM6 RORB SYNPO2 RAB3A ZCWPW2 GPR20 RHOJ DBP ANKS1B ADAM10 TMEM229B NIM1K SHMT1 AQP5 ARL17B DBF4B C15orf62 SDR16C5 SPRY3 ANKRD34A LRG1 HLF TEX9
Column: 41598_2025_20851_MOESM2_ESM.xlsx-Dataset_3-Unnamed_4

Genes (37): VGLL3 LRRC3 PARP12 CNTRL CGN SYNPO2L TMEM125 HBEGF HMCN1 KRTAP2-3 GARIN5A KRTAP4-9 PGM2L1 TLR2 RNF227 SLITRK1 ZNF442 MICAL2 LCA5 GPR176 CCN1 ZNF628 DENND2C SLC20A2 GUCY1A2 THBS1 NRG1 MN1 SERPINE1 SLC7A5 KRT7 EFHB TSPAN12 NEDD9 C3orf52 SAMD9 BTC
Column: 41598_2025_20851_MOESM2_ESM.xlsx-Dataset_3-Comparison_of_the_gene_expression_pattern_in_astrocytes_infected_either_with_Delta_or_with_Omicron_variant

Genes (104): C2CD4C GRIN2A ZFP69B GNG4 ADRA1D SLC41A2 GABRG3 RASSF9 GBP2 RNF152 SLC11A1 ZNF860 ADPRH AMIGO2 SPHK1 LFNG LURAP1 FSTL3 CCL20 KLHL30 KLF2 TRPC4 B3GALT1 NFATC2 SKIL ARAP2 CHAC1 RADX PADI1 OCA2 DIO2 RELB GATA6 PWWP3B ZNF704 KIAA2012 HDAC9 LGR6 APOBEC3F GREM2 PADI2 MTSS1 MYOZ3 FAM89A HES2 ADPRHL1 BST2 EFHD1 HSPB3 ZNF469 HPDL IRF6 LAMC2 KCNK2 SETBP1 ZNF653 COCH INHBA ESM1 SHISAL1 CXCL8 FRMD3 EPPK1 HIVEP1 PTGS2 VCAM1 KRT75 ANKRD1 MEDAG WNT10B RASSF2 ZNF429 GJA3 ACKR3 KCNG1 HSPB7 GPR68 TMC6 FNDC11 C1orf198 BIRC3 EDN1 FMNL3 RASGEF1A WNT5B CHMP4C GRM5 ADAM19 NFASC IRX1 GBP1 ENTREP1 KRT34 CCDC89 ICAM1 INKA1 ID2 ST6GAL2 KCNQ5 ADAMTS6 KRTAP1-5 GPR63 ACE LBH
Column: 41598_2025_20851_MOESM2_ESM.xlsx-Dataset_3-Unnamed_7

Genes (45): TFCP2L1 CDS1 BMF PAQR4 CHTF18 GLYCTK METTL27 SAMD11 TCF15 TTLL11 NOX4 CD83 PITX1 AGAP9 ADM2 KCNK15 APCDD1L XRCC3 PITPNM3 NFATC1 IL12A SACK1H TCF7 RRAD C5orf63 FBXO24 ZNF536 ATOH8 NAPRT IFT70B TPK1 CDK18 OAS3 CTC1 AP1G2 FBLL1 SYT12 TACSTD2 GPR137C ARID3B H1-4 PLXDC2 L1CAM KCNMB3 ELFN1
Column: 41598_2025_20851_MOESM2_ESM.xlsx-Dataset_3-Unnamed_8

Genes (47): LASP1NB KCNE3 SNORC ZNF114 ZNF385B ACY1 SLITRK2 TFEC HIF3A ESRRG SLC10A5 ZSCAN12 MPP2 RIPOR3 EIF4A1 ATF6B CFAP70 PCSK1N H2BC12 FAM20A ABCA6 CCDC77 FBXO32 NRXN2 STRADA ITPRIPL1 HSD17B7 RAB20 SLC44A5 SLC1A3 CDC42BPG RHOU AKR1B10 CLDN7 EML6 KCNB1 PLA2G6 FAM13C GPR162 H2BC8 DNM3 ABCG2 MLXIPL VAV3 GAS1 CLDN15 ERCC6L
Column: 41598_2025_20851_MOESM2_ESM.xlsx-Dataset_3-Unnamed_10

Genes (42): CNNM1 FCER1G LMO2 TMEM178B ZNF467 ELOVL3 SLC9A9 GPR20 SOX21 LRG1 QRICH2 DHRS13 AQP5 DHRS2 HLF LRATD1 SDR16C5 GPR19 TMEM229B LUZP2 PILRA ERV3-1 AGBL2 ARL17B RORB AOC2 EGLN3 RIMKLA WHR1 H4C9 ZCWPW2 ADAMTS9 TNNT1 FMO2 NIM1K NEB TONSL ADAM10 NFE2 SPMIP1 C15orf62 P2RY1
Column: 41598_2025_20851_MOESM2_ESM.xlsx-Dataset_3-Unnamed_11

Genes (37): CCDC74A ANKS1B PRDM6 RAB3A GTF2IRD2 SCN1A DBF4B LYLDT1 ANKRD34A TEX9 DBP ARHGEF39 AGT SLC16A10 LNP1 FRMPD4 PPIL6 SPRY3 CAVIN2 P2RY11 TMEM200C SCML2 PAK3 DRC3 RHOJ ATP23 EMCN SYNPO2 HSF4 BTN3A1 ANXA9 MMRN2 SHMT1 PARP16 EML5 PTCH1 LGALSL
Column: 41598_2025_20851_MOESM2_ESM.xlsx-Dataset_3-Unnamed_12

Genes (12): PILRA NRXN2 LUZP2 ADAM10 ZNF385B TMEM178B ID1 AOC2 SLC10A5 NFE2 FCER1G CNNM1
Column: 41598_2025_20851_MOESM2_ESM.xlsx-Dataset_6-Top_20_downregulated_genes

Genes (11): LUZP2 ADAM10 NRXN2 NFE2 SLC10A5 CNNM1 FCER1G ZNF385B PILRA TMEM178B AOC2
Column: 41598_2025_20851_MOESM2_ESM.xlsx-Dataset_6-Unnamed_3

Paper: PMC12546740
